Paper: PMC12524921
Source: Rummagene, which extracts columns of genes from supplementary tables. Genes are given as human symbols even where the study used another organism, and not in the table's order.

Column: ijms-26-09394.nxml-Table_3-Genes_Significant_to_the_Development_of_Hemorrhoids
Genes (12): ANO1, GSDMC, PON1, CALM3, MYH9, F5, MTHFR, COL5A2, ELN, ACHE, FOXC2, MYH11
